Source: Rummagene, which extracts columns of genes from supplementary tables. Genes are given as human symbols even where the study used another organism, and not in the table's order.

Genes (16): CCL2, CCL5, CD274, CHI3L1, CSF1, CSF2, CX3CL1, CXCL8, ICOSLG, LGMN, LOX, MIF, OLFML3, SELP, SLIT2, SPP1
Column: v1.xml-Table_1-Cancer_cell-Derived_factors

Paper: PMC9492629
